Paper: PMC5747244
Gene lists read by software from the paper's tables and supplementary files (Rummagene). Names were converted to human gene symbols, whatever the organism studied; row order is not kept.

Column: 13059_2017_1363_MOESM1_ESM.xls-S6_melanoma_transcripts-gene_name
Caption: expressed transcripts in proximity of GWAS SNPs, we employed CaptureSeq on the transcriptomes of 2**1**  Supplementary Tables S1 to S3 provide genomic regions and annotation for captured regions and transcripts. Tables S4 and S4 provide information on PCR validation and independent functional validation, respectively. Tables S6 and S7 provide genomic information on captured regions and transcripts specific for melanoma. Table S8 provides information on used samples. (XLS 18124 kb)
Genes (18): GOLPH3L TYR CTSS TRAK2 ITCH GSS ENSA GRM5 SETDB1 ACAT1 NOX4 GGT7 MCL1 CUL5 NPAT ARNT FLACC1 ADAMTSL4

Column: 13059_2017_Article_1363.nxml--Associated_gene
Caption: SNPs in GWAS studies are enriched for those associated with exons and regulatory regions [**1**]  Examples of captured transcripts with exonic eQTLs. Protein-coding genes whose expression is influenced by eQTLs are characterized by their function and tissue expression in GTEx. In brackets: fold change overexpression of associated genes in specific tissues compared to their average expression, as given by GTEx or Human Integrated Protein Expression Database (HIPED) [118] in case of KALRNMYEOVPDE3ALIPGKALRNMineralocorticoid receptor (NR3C2)PCSK2ENPEP
Genes (6): PCSK2 LIPG MYEOV KALRN ENPEP PDE3A
